Paper: PMC3527213
Gene lists read by software from the paper's tables and supplementary files (Rummagene). Names were converted to human gene symbols, whatever the organism studied; row order is not kept.

Column: pgen.1003098.s005.docx-0-Gene_nearby_gene_s
Caption: corresponding to the top SNP from each previously implicated locus [8]–[10] are presented in **Table S3**  Regions surrounding the most significant SNP from each of 27 previously implicated loci (500 kb upstream to 500 kb downstream of each SNP). These loci were excluded when identifying novel loci from the joint meta-analysis (JMA) of SNP and SNP-by-smoking interaction. The smallest P value from the JMA (P JMA) is shown, along with the corresponding JMA model from which the result was obtained.(DOCX)  Click here for additional data file
Genes (24): LRMDA, PTCH1, KCNE2, HTR4, MECOM, CDC123, HHIP, HDAC4, MMP15, RARB, MFAP2, CFDP1, CCDC38, TNS1, AGER, ADGRG6, FAM13A, SPATA9, ADAM19, NCR3, LRP1, THSD4, ARMC2, PID1
